Paper: PMC12208901
Gene lists read by software from the paper's tables and supplementary files (Rummagene). Names were converted to human gene symbols, whatever the organism studied; row order is not kept.

Column: 41375_2025_2635_MOESM10_ESM.xlsx-Sheet_1_-_CHEK2_Supplemental_Ta-CHEK2_Supplemental_Table_9_v25
Genes (7): BRCA2 RUNX1 TP53 DDX41 ATM BRCA1 CHEK2
